Source: Rummagene, which extracts columns of genes from supplementary tables. Genes are given as human symbols even where the study used another organism, and not in the table's order.

Genes (74): ACE2, ACTG1, ADI1, ALB, ANXA4, AOX1, ARSL, ASS1, ATP1B1, CA12, CCDC198, CD164, CD24, CHCHD10, CISH, CLTRN, CYB5A, CYP4A11, DCXR, DDX3X, ECHS1, EIF1AX, EIF5, ETFB, FTL, GADD45A, GALNT11, GAMT, GAPDH, GATM, IL32, IQGAP2, LAMP2, LDHB, MGST3, MT1F, MT1G, MT1H, PCP4, PHGDH, PLAAT2, PNPLA4, POLR2L, PPA1, PPIA, QPRT, RGS3, RPL23, RPL23A, RPL27, RPL37, RPL37A, RPL38, RPL41, RPS10, RPS14, RPS16, RPS21, RPS26, RPS29, RPS4X, SAT2, SERF2, SLC27A2, SLC2A9, SLC3A1, SRSF5, SUCLG1, SYNE2, TPT1, UQCRFS1, UQCRH, VIM, ZFP36L1
Column: 41467_2022_35297_MOESM4_ESM.xlsx-MAST-Genes_significantly_differentially_expressed_MAST
Caption: most discriminant subset of genes in our dataset that could correctly classify cell sex. Model-**1**  Supplementary Dataset 1

Genes (93): ACO2, ACTG1, ADIRF, AHR, AKR1C1, AKR1C2, ALB, ALDH9A1, AMBP, AOX1, ARG2, ASS1, ATP5IF1, BKGD, CA12, CCDC146, CCDC170, CCDC198, CLU, CR2, CTNNAL1, CYP3A5, DCPS, DDX3Y, DGKG, DHRS4L2, DNAH5, EIF1AX, EIF1AY, ELP5, F13A1, FKBP5, G6PC1, GADD45A, GATD3, GATM, GBP3, GLRX, GPC3, GSTP1, HADH, IFITM3, IL1R1, IRF2BP2, KDM5D, KSR2, LHX4, LIPC, LMO2, MAB21L4, MGST3, MT-ATP8, MT1E, MT1F, MT1G, MT1H, MT1X, MT2A, NEFH, NFIX, NQO1, OTOGL, PCK1, PCP4, PDK4, PFKP, PHGDH, PNPLA4, PPDPF, PPIA, PRELID1, RASD1, RGN, RGS3, RHOB, RNF186, RPS26, RPS4X, RPS4Y1, S100A1, SERPINA1, SEZ6L2, SLC16A12, SLC17A3, TBC1D8B, THY1, TUSC3, TXNIP, UROS, USP9Y, UTY, ZFAND5, ZFY
Column: 41467_2022_35297_MOESM4_ESM.xlsx-Varimax-PCA-Top_100_genes_associated_with_Varimax-rotated_Principal_Component_12; 41467_2022_35297_MOESM16_ESM.xlsx-Supp_Fig_5a-Varimax_PCA_Top_100
Caption: most discriminant subset of genes in our dataset that could correctly classify cell sex. Model-**1**  Supplementary Dataset 1

Genes (92): ACO2, ACTG1, ADIRF, AHR, AKR1C1, AKR1C2, ALB, ALDH9A1, AMBP, AOX1, ARG2, ASS1, ATP5IF1, BKGD, CA12, CCDC146, CCDC170, CCDC198, CLU, CR2, CTNNAL1, CYP3A5, DCPS, DDX3Y, DGKG, DHRS4L2, DNAH5, EIF1AX, EIF1AY, ELP5, F13A1, FKBP5, G6PC1, GADD45A, GATD3, GATM, GBP3, GLRX, GPC3, GSTP1, HADH, IFITM3, IL1R1, IRF2BP2, KDM5D, KSR2, LHX4, LIPC, LMO2, MAB21L4, MGST3, MT1E, MT1F, MT1G, MT1H, MT1X, MT2A, NEFH, NFIX, NQO1, OTOGL, PCK1, PCP4, PDK4, PFKP, PHGDH, PNPLA4, PPDPF, PPIA, PRELID1, RASD1, RGN, RGS3, RHOB, RNF186, RPS26, RPS4X, RPS4Y1, S100A1, SERPINA1, SEZ6L2, SLC16A12, SLC17A3, TBC1D8B, THY1, TUSC3, TXNIP, UROS, USP9Y, UTY, ZFAND5, ZFY
Column: 41467_2022_35297_MOESM4_ESM.xlsx-Varimax-PCA-Unnamed_2; 41467_2022_35297_MOESM16_ESM.xlsx-Supp_Fig_5a-Unnamed_2
Caption: most discriminant subset of genes in our dataset that could correctly classify cell sex. Model-**1**  Supplementary Dataset 1

Genes (69): ACE2, ALB, ALDH9A1, ANPEP, AP1S1, APOM, ARID5B, ARSD, ARSL, CISH, CLTRN, CUBN, DDX3X, DDX3Y, DHRS4L2, EGR1, EIF1AX, EIF1AY, ERRFI1, FGB, FKBP5, FTCD, G6PC1, GADD45A, GATD3, GSTP1, H4C3, HERPUD1, KCNJ15, KDM5D, KRT19, LRP2, LRPAP1, MGST3, MT1F, MT1G, MT1H, MT1X, NAT8, PCP4, PDZK1IP1, PHGDH, PLAAT2, PLG, PNPLA4, PPDPF, PRELID1, RGN, RGS3, RPS26, RPS4X, RPS4Y1, SLC17A3, SLC22A2, SLC27A2, SLC2A9, SLC3A1, SLC67A1, SLC6A19, SRSF5, SULT1A2, TAGLN3, TBC1D8B, TMEM174, TMEM176B, TNFSF10, USP9Y, ZFAND5, ZFY
Column: 41467_2022_35297_MOESM4_ESM.xlsx-sPLS-DA_Model1-Model1_80_gene_signature_derived_using_sPLS-DA
Caption: most discriminant subset of genes in our dataset that could correctly classify cell sex. Model-**1**  Supplementary Dataset 1

Genes (174): ACE2, ACO2, ACTG1, ADI1, ADIRF, AHR, AKR1C1, AKR1C2, ALB, ALDH9A1, AMBP, ANPEP, ANXA4, AOX1, AP1S1, APOM, ARG2, ARID5B, ARSD, ARSL, ASS1, ATP1B1, ATP5IF1, BKGD, CA12, CCDC146, CCDC170, CCDC198, CD164, CD24, CHCHD10, CISH, CLTRN, CLU, CR2, CTNNAL1, CUBN, CYB5A, CYP3A5, CYP4A11, DCPS, DCXR, DDX3X, DDX3Y, DGKG, DHRS4L2, DNAH5, ECHS1, EGR1, EIF1AX, EIF1AY, EIF5, ELP5, ERRFI1, ETFB, F13A1, FGB, FKBP5, FTCD, FTL, G6PC1, GADD45A, GALNT11, GAMT, GAPDH, GATD3, GATM, GBP3, GLRX, GPC3, GSTP1, H4C3, HADH, HERPUD1, IFITM3, IL1R1, IL32, IQGAP2, IRF2BP2, KCNJ15, KDM5D, KRT19, KSR2, LAMP2, LDHB, LHX4, LIPC, LMO2, LRP2, LRPAP1, MAB21L4, MGST3, MT-ATP8, MT1E, MT1F, MT1G, MT1H, MT1X, MT2A, NAT8, NEFH, NFIX, NQO1, OTOGL, PCK1, PCP4, PDK4, PDZK1IP1, PFKP, PHGDH, PLAAT2, PLG, PNPLA4, POLR2L, PPA1, PPDPF, PPIA, PRELID1, QPRT, RASD1, RGN, RGS3, RHOB, RNF186, RPL23, RPL23A, RPL27, RPL37, RPL37A, RPL38, RPL41, RPS10, RPS14, RPS16, RPS21, RPS26, RPS29, RPS4X, RPS4Y1, S100A1, SAT2, SERF2, SERPINA1, SEZ6L2, SLC16A12, SLC17A3, SLC22A2, SLC27A2, SLC2A9, SLC3A1, SLC67A1, SLC6A19, SRSF5, SUCLG1, SULT1A2, SYNE2, TAGLN3, TBC1D8B, THY1, TMEM174, TMEM176B, TNFSF10, TPT1, TUSC3, TXNIP, UQCRFS1, UQCRH, UROS, USP9Y, UTY, VIM, ZFAND5, ZFP36L1, ZFY
Column: 41467_2022_35297_MOESM4_ESM.xlsx-Summary-Gene
Caption: most discriminant subset of genes in our dataset that could correctly classify cell sex. Model-**1**  Supplementary Dataset 1

Genes (197): AIMP1, ALB, ALCAM, ALOX5, ALOX5AP, ANGPT1, ANGPT2, ANXA1, APP, AREG, BAG6, BMP2, BMP4, BMP7, BTC, BTLA, C3, C5, CADM1, CCL2, CCL28, CCL3, CCL4, CCL5, CCN6, CD160, CD1D, CD226, CD24, CD34, CD38, CD40LG, CD47, CD48, CD52, CD58, CD6, CD72, CD99, CDH1, CKLF, CLCF1, CLEC2B, CLEC2D, COL1A2, COL4A1, COL4A2, COL4A3, COL4A4, COL4A5, COL4A6, COL6A1, COL6A2, COL9A2, COPA, CRTAM, CSF1, CSPG4, CX3CL1, CXCL12, CXCL16, CXCL2, DLL1, DPP4, DSC2, EBI3, EFNA1, EFNA5, EFNB1, EFNB2, EGF, EGFR, ENTPD1, EPHA4, EPHB4, EPHB6, ERBB3, EREG, FAM3B, FAM3C, FBN1, FGF1, FGF2, FGF7, FGF9, FGFR2, FGFR3, FGFR4, FLT1, FLT4, FN1, GAS6, GDF7, GPI, GRN, HBEGF, HEBP1, HLA-E, HLA-F, ICAM1, ICAM2, IFNG, IGF1, IL15, IL18, IL1B, IL1RN, IL34, INHBA, ITGA4, ITGA9, ITGAL, ITGAM, ITGAX, ITGB1, ITGB2, ITGB7, JAG1, JAG2, JAM2, JAM3, KDR, KITLG, KL, KLRB1, KLRF1, L1CAM, LAMA3, LAMC1, LCK, LGALS9, LILRB4, LTB, MDK, MICA, MIF, NAMPT, NECTIN2, NECTIN3, NRG1, NRG2, OSM, PDGFB, PDGFC, PDGFD, PECAM1, PGF, PLXNB1, PLXNB2, PODXL, PROS1, PTN, PTPRC, PVR, RARRES2, RPS19, RSPO3, SELL, SELP, SEMA3C, SEMA3F, SEMA4A, SEMA4C, SEMA4D, SEMA6D, SIGLEC1, SIRPA, SPN, SPP1, TEK, TGFA, TGFB1, TGFB2, TGFBR3, THBS1, THY1, TIGIT, TIMP1, TNC, TNF, TNFRSF11B, TNFRSF14, TNFRSF1A, TNFRSF1B, TNFSF10, TNFSF12, TNFSF13B, TNFSF14, TNFSF8, VCAM1, VEGFA, VEGFB, VEGFC, VSTM1, VWF, WNT5A, WNT7B
Column: 41467_2022_35297_MOESM9_ESM.csv--ligand
Caption: Kidney lymphocytes were distinguished from circulating lymphocytes by elevated expression of chemokine receptors (CXCR4, CXCR**6**)  Supplementary Dataset 6

Genes (227): ACKR3, ACVR1, ACVR1B, ACVR2A, ADGRL1, ADGRV1, ADORA1, ADORA3, ADRB2, ALCAM, ALOX5, ALOX5AP, ANGPT1, ANGPT2, ANTXR1, AREG, AXL, B2M, BMPR1A, BMPR1B, BMPR2, BTC, BTLA, C3AR1, C5AR1, C5AR2, CADM1, CCR1, CCR10, CCR2, CD160, CD2, CD226, CD244, CD34, CD38, CD40, CD44, CD46, CD47, CD6, CD74, CD83, CD8B, CD96, CELSR2, CLEC2B, CLEC2D, CMKLR1, COLEC12, CRTAM, CSF1R, CX3CR1, CXCL12, CXCR4, CXCR6, DPP4, DSG2, EFNB1, EFNB2, EGF, EGFR, EPHA2, EPHA4, EPHA7, EPHB4, EPHB6, EPOR, ERBB3, ERBB4, EREG, F11R, FAS, FCGRT, FFAR2, FGF1, FGF2, FGF7, FGF9, FGFR1, FGFR2, FGFR3, FGFR4, FGFRL1, FLT1, FLT4, FPR1, FPR2, FPR3, FZD1, FZD3, FZD4, FZD5, FZD6, HAVCR2, HBEGF, HCST, HLA-C, HLA-DPB1, ICAM1, IFNG, IFNGR1, IGF1R, IL15, IL18, IL18R1, IL1B, IL1R1, IL1R2, IL1RAP, IL27RA, IL2RB, IL2RG, IL6ST, ITGA2, ITGA3, ITGA4, ITGA5, ITGA6, ITGA7, ITGA8, ITGA9, ITGAE, ITGAL, ITGAM, ITGAV, ITGAX, ITGB1, ITGB2, ITGB3, ITGB4, ITGB6, ITGB7, JAM2, JAM3, KDR, KIT, KLRB1, KLRC1, KLRD1, KLRF1, KLRG1, LAIR1, LAMP1, LGR4, LIFR, LILRB1, LILRB2, LRP1, LRP5, LRP6, LSR, LTBR, MERTK, MET, MRC1, MRC2, MS4A4A, NCR3, NECTIN2, NECTIN3, NETO2, NOTCH1, NOTCH2, NOTCH3, NOTCH4, NRG1, NRG2, NRP1, NRP2, NTRK1, OSMR, PDGFRB, PECAM1, PGF, PILRA, PLXNA1, PLXNB2, PLXND1, PODXL, PTGER4, PTPRK, PVR, RIPK1, ROR2, SELL, SELP, SELPLG, SEMA4C, SEMA4D, SIGLEC1, SIGLEC10, SIRPA, SLC1A5, SLC7A1, SMO, SORL1, SORT1, SPN, TEK, TFRC, TGFA, TGFB1, TGFBR1, TGFBR2, TGFBR3, TIGIT, TNF, TNFRSF10B, TNFRSF11B, TNFRSF12A, TNFRSF13B, TNFRSF13C, TNFRSF14, TNFRSF1A, TNFRSF1B, TNFRSF8, TNFSF10, TREM2, TYRO3, TYROBP, VCAM1, VEGFA, VEGFB, VEGFC, VSIR, XPR1
Column: 41467_2022_35297_MOESM9_ESM.csv--receptor
Caption: Kidney lymphocytes were distinguished from circulating lymphocytes by elevated expression of chemokine receptors (CXCR4, CXCR**6**)  Supplementary Dataset 6

Genes (25): AKAP12, ATP1A1, ATP1B1, BICC1, C12orf75, CA12, CLCN5, CRYAB, CYFIP2, ELF3, ERRFI1, IL32, LPIN2, MPC1, MT1E, MT2A, NOX4, PAH, PPFIBP1, RAB11FIP3, SAT1, SPATS2L, TPM1, UMOD, VCAM1
Column: 41467_2022_35297_MOESM16_ESM.xlsx-Supp_Fig_3f-Unnamed_0

Genes (72): ACE2, ALB, ALDH9A1, ANPEP, AP1S1, APOM, ARID5B, ARSD, ARSL, CISH, CLTRN, CUBN, DDX3X, DDX3Y, DHRS4L2, EGR1, EIF1AX, EIF1AY, ERRFI1, FGB, FKBP5, FTCD, G6PC1, GADD45A, GATD3, GSTP1, H4C3, HERPUD1, HLA-A, HLA-C, KCNJ15, KDM5D, KRT19, LRP2, LRPAP1, MGST3, MT-ND1, MT-ND3, MT1F, MT1G, MT1H, MT1X, NAT8, PCP4, PDZK1IP1, PHGDH, PLAAT2, PLG, PNPLA4, PPDPF, PRELID1, RGN, RGS3, RPS26, RPS4X, SLC17A3, SLC22A2, SLC27A2, SLC2A9, SLC3A1, SLC67A1, SLC6A19, SRSF5, SULT1A2, TAGLN3, TBC1D8B, TMEM174, TMEM176B, TNFSF10, USP9Y, ZFAND5, ZFY
Column: 41467_2022_35297_MOESM16_ESM.xlsx-Supp_Fig_5b-RPS4Y1

Genes (12): ALB, GATD3, KRT19, MT1F, MT1G, MT1H, NAT8, PPDPF, PRELID1, RGS3, SLC2A9, ZFAND5
Column: 41467_2022_35297_MOESM16_ESM.xlsx-Supp_Fig_5e-PCP4

Genes (14): AOX1, ASS1, CUBN, ERRFI1, FKBP5, KCNJ15, LRP2, MT-ND1, PLG, RPS4Y1, SLC27A2, SLC2A9, SLC3A1, SPP1
Column: 41467_2022_35297_MOESM16_ESM.xlsx-Supp_Fig_6f-Unnamed_0

Genes (445): ABHD5, ABRACL, ACSL1, ACTB, ADAR, ADGRE5, AGFG1, AHNAK, AKAP13, AKIRIN2, ALDH2, ANAPC16, ANKRD11, ANKS1A, ANXA1, AP1S2, APLP2, AREG, ARGLU1, ARL4A, ARL4C, ATF3, ATF5, ATG3, ATP1A1, ATP1B1, ATP5F1E, ATP5MC3, ATP5MF, BIN2, BRD7, BTG1, BTG2, C1QC, C3AR1, C5AR2, CALR, CCDC186, CCDC88A, CCL3, CCL4, CCND3, CCPG1, CCT4, CCT5, CD14, CD300A, CD36, CD46, CD48, CD74, CD83, CEBPD, CELF2, CEP350, CH25H, CHKA, CHMP1B, CHPT1, CHST2, CIRBP, CLEC10A, CLEC12A, CLEC4E, CLEC7A, CNIH4, CNTRL, COMMD6, COTL1, COX6B1, COX6C, COX7B, COX8A, CPM, CPVL, CSGALNACT2, CSK, CSTA, CTDSP1, CTSZ, CX3CR1, CXCL16, CXCR4, CYBB, CYCS, CYRIA, CYTIP, DAPK1, DDIT4, DDX21, DDX3Y, DIAPH1, DICER1, DOCK11, DRAM1, DSE, DUSP2, DYNLL1, EEF1A1, EEF1B2, EIF2A, EIF2AK4, EREG, ERGIC1, ERICH1, ETS2, FABP5, FAM53C, FBXO9, FCGR3B, FCN1, FGD2, FGD4, FKBP1A, FKBP5, FPR1, FPR2, FRAT1, FTL, FYN, G0S2, GABARAPL1, GAPT, GBP1, GCH1, GFOD1, GGNBP2, GIMAP1, GIMAP8, GLUL, GPR65, GRINA, H1-10, H1-4, H2AC20, H2AZ1, HBEGF, HCST, HES1, HIPK2, HLA-B, HLA-DMA, HLA-DMB, HLA-DPA1, HLA-DPB1, HLA-DQA1, HLA-DQA2, HLA-DQB1, HLA-DRA, HLA-DRB5, HLA-E, HMGB2, HP1BP3, HSP90B1, HSPA5, ICAM1, ID2, IER2, IER3, IER5, IFI30, IFI44L, IFI6, IFIT3, IFITM2, IFITM3, IFNGR1, IGSF6, IL1B, INSR, IRAK3, IRF1, IRS2, ISG20, ITM2B, ITSN1, JAML, JDP2, JPT1, JUNB, JUND, KCNAB2, KCNE1, KDM6B, KLF13, KLF2, KLF6, LAP3, LAPTM5, LDHA, LILRB2, LILRB3, LONP2, LRPAP1, LRRFIP1, LRRK2, LTA4H, LTB, LYAR, LYN, LYZ, MAFB, MAP3K8, MARCKS, MARCKSL1, MARK2, MCL1, MEF2A, MEF2C, MIS18BP1, MNDA, MRPL3, MS4A4A, MS4A6A, MSN, MT-CO1, MT-ND4L, MT-ND5, MT-ND6, MT2A, MTPN, MTSS1, MX1, MX2, MYCBP2, MYH9, NAAA, NABP1, NAGK, NCF1, NEDD9, NFE2L2, NFIL3, NOL7, NPC2, NR4A1, NR4A2, NR4A3, NUDT16, OAS1, ORMDL1, OSBPL8, OSM, OTUD1, P2RY1, P2RY13, PAG1, PARP4, PCBP1, PDCD2, PDIA3, PECAM1, PER1, PFN1, PGAM1, PGK1, PHACTR1, PHC2, PHF11, PKN1, PKP2, PLAC8, PLAUR, PLCG2, PLEK, PLEKHO1, PLIN2, PNISR, POLR2L, PPDPF, PPIA, PPIF, PPM1B, PPM1G, PPP1R15A, PRDX1, PRELID1, PREX1, PRPF38B, PSME2, PTEN, PTGES3, PTGS2, PTP4A2, PTPN1, PTPN12, RAB31, RABGAP1L, RASSF2, RBPJ, RGS18, RILPL2, RIN3, RIPOR2, RNF144B, RNF149, ROCK1, RPL10A, RPL12, RPL21, RPL22, RPL23, RPL23A, RPL30, RPL34, RPL37, RPL37A, RPL38, RPL39, RPLP1, RPLP2, RPS11, RPS12, RPS13, RPS15A, RPS16, RPS18, RPS20, RPS23, RPS24, RPS25, RPS26, RPS28, RPS3A, RPS4Y1, RPS6, RPS7, RPS8, RRAS, RRBP1, S100A10, S100A8, S100A9, S1PR4, SAMD9, SAMHD1, SAMSN1, SAP30, SARAF, SAT1, SDCBP, SEC11A, SEC14L1, SELENOS, SERF2, SERPINB9, SGMS2, SH3BP5, SIPA1L1, SIVA1, SLA, SLC11A1, SLC1A3, SLC25A37, SLC25A6, SLC2A3, SLC31A2, SLC35E3, SLFN5, SMAP2, SMARCA5, SMCHD1, SNX9, SOCS3, SOD2, SP100, SPOP, SPTLC2, SQOR, SQSTM1, SRGAP1, SRGAP2, SRGAP2B, SRRM2, SRSF3, SRSF9, SSH2, ST3GAL1, STAT1, STK17B, STK24, STX11, SUB1, SYAP1, TAMALIN, TBC1D8, TES, TESC, TGFB1, THBS1, TKT, TLE4, TLR2, TMEM176A, TMEM176B, TMOD3, TMPO, TMSB10, TMSB4X, TNF, TNFAIP2, TNFSF13B, TOP1, TPI1, TPMT, TPR, TPT1, TREM1, TRIB1, TRIM22, TSC22D3, TSPAN14, TUT7, TXN, TXNIP, TYMP, UBXN1, UCP2, UNC93B1, UPP1, UQCRH, USP15, VAPA, VCL, VIM, VMO1, VMP1, VNN1, VSIR, WAC, WARS1, WASF2, WDR43, WSB1, XAF1, ZBTB16, ZEB2, ZFAND5, ZFP36, ZFP36L1, ZFP36L2, ZNF331, ZNF703, ZNF706, ZSWIM7
Column: 41467_2022_35297_MOESM16_ESM.xlsx-Supp_Fig_8d-Unnamed_0

Genes (464): A2M, ABHD5, ABI3, ABL2, ACTB, ADA, ADAM28, ADAM8, ADAP2, ADORA3, AFF3, AKR1B1, ALDH1A1, ALDH7A1, ALOX5AP, ANKH, ANKRD28, ANXA1, ANXA2, APMAP, APOBEC3A, APP, AQP9, AREG, ARHGAP18, ARHGAP6, ARID5B, ARL4A, ARL4C, ARL5B, ARRDC3, ATP1B1, ATP6V0A1, AXL, B3GNT5, B4GALT1, BASP1, BCL2, BCL2A1, BEX4, BHLHE41, BID, BIN2, BIRC3, BLNK, BTG2, C1QA, C1QB, C1QC, C3, C3AR1, CALCR, CAPG, CCDC50, CCL2, CCL20, CCL3, CCL4, CCL8, CCND1, CD14, CD163, CD163L1, CD1C, CD1E, CD300E, CD36, CD44, CD48, CD52, CD55, CD59, CD74, CD79B, CD81, CD84, CD9, CD93, CDC42EP2, CDKN1A, CEBPD, CES1, CFD, CFP, CH25H, CHML, CHMP1B, CITED2, CKS2, CLEC12A, CLEC4D, CLEC4E, CLEC9A, CLN8, CNIH4, CNRIP1, COLEC12, COTL1, COXFA4L3, CPED1, CPM, CREG1, CREM, CRIP1, CSF1R, CSF2RA, CSGALNACT1, CST3, CSTB, CTNNB1, CTSB, CTSD, CTSL, CTSS, CTTNBP2, CTTNBP2NL, CXCL1, CXCL10, CXCL12, CXCL16, CXCL3, CYCS, CYP1B1, CYSTM1, CYTIP, CYTL1, DAAM1, DAB2, DBI, DDIT3, DDX18, DEPTOR, DNAAF1, DNAJB1, DOCK4, DOK2, DUSP1, DUSP2, EBI3, EGFL7, EGR1, EGR2, ELL2, EMB, EMP2, EMP3, ENG, EPB41L2, EREG, EZR, F13A1, FADS1, FAM110A, FAM114A1, FAM13A, FARP1, FCGBP, FCGR1A, FCGR2A, FCGR3A, FCGR3B, FCN1, FFAR2, FILIP1L, FLNA, FMN1, FOLR2, FOS, FPR2, FPR3, FRMD4A, FRMD4B, FTH1, FTL, FUCA1, G0S2, GADD45B, GAPT, GAS6, GATM, GCH1, GPBAR1, GPR183, GPR34, GPR82, GSN, GYPC, H1-2, H2AC6, HBEGF, HCAR2, HCAR3, HERPUD1, HES1, HES4, HGF, HLA-DMA, HLA-DMB, HLA-DOA, HLA-DPA1, HLA-DPB1, HLA-DQA1, HLA-DQB1, HLA-DRA, HLA-DRB1, HLA-DRB5, HOMER1, HPGDS, HSP90AB1, HSP90B1, HSPA1A, HSPA1B, HSPB1, HSPE1, ICAM1, ICAM3, ID2, IDH1, IER3, IFI30, IFI44, IFI44L, IFIT2, IFITM1, IFITM2, IGF1, IGSF21, IL13RA1, IL1B, IL1R2, IL1RN, IL2RA, IL2RG, ING1, IRAK2, IRF1, ISG20, ITGB5, ITM2B, ITSN1, JUN, KCNE1, KCNJ2, KCNMA1, KLF2, LDHA, LGALS1, LGALS2, LGALS3, LGALS3BP, LGMN, LILRA1, LILRA5, LILRB2, LILRB5, LPAR6, LRG1, LST1, LTA4H, LTB, LTC4S, LYPD2, LYVE1, LYZ, MAF, MAFB, MAMDC2, MAN1A1, MARCKSL1, MCEMP1, MERTK, MGAT4A, MGAT5, MGST1, MNDA, MPC2, MRC1, MS4A4A, MS4A6A, MS4A7, MSR1, MSRB1, MT-CYB, MT-ND4, MXD1, MYADM, MYC, NAB2, NAP1L1, NCF1, NCKAP5, NEIL2, NEU1, NFKBIA, NFKBID, NFKBIZ, NLRP3, NPC2, NQO2, NR4A2, NRP1, NRP2, NUCKS1, OAS1, OFD1, OLFML2B, OTUD1, P2RY13, P2RY14, PALD1, PDE4B, PDGFB, PDIA3, PDK4, PEBP1, PGRMC2, PHLDA2, PIAS2, PID1, PIK3IP1, PIM3, PKIB, PKM, PLAC8, PLBD1, PLD3, PLD4, PLEK, PLIN2, PLTP, PLXDC1, PLXDC2, PMAIP1, PMP22, POLR1F, PPA1, PPM1K, PPP1R15A, PRDM1, PRDX1, PSAP, PSMC4, PSME2, PTGER2, PTMS, PTX3, RAB32, RASSF4, RB1, RBP7, REL, RETN, RGL1, RGS1, RGS10, RGS2, RHOB, RHOBTB3, RHOC, RNASE1, RNASE6, RND3, RNF144B, RNF150, RPS19, S100A10, S100A12, S100A4, S100A6, S100A8, S100A9, S100P, SAMSN1, SDC2, SDC4, SELL, SERPINA1, SERPINB2, SERPING1, SERTAD1, SESN1, SGK1, SH3BP5, SKIL, SLAMF8, SLC1A3, SLC2A3, SLC2A6, SLC40A1, SLC4A7, SLCO2B1, SMYD4, SOCS3, SOD2, SPATS2L, SPN, SPP1, SPRED1, SPRY2, SRGAP1, SRSF7, STAB1, STARD13, STMN1, STX4, STXBP2, SYAP1, SYTL1, TAGAP, TCEAL3, TCF4, TCF7L2, TCHH, TESC, TFRC, TGFBI, TGIF1, THBD, THBS1, TIMP1, TMEM236, TMEM37, TNF, TNFAIP2, TNFAIP3, TNFRSF12A, TNFRSF21, TNFSF10, TOB1, TPPP3, TRA2B, TREM1, TRIB1, TSC22D1, TSC22D3, TSPYL2, TUBA1A, TUBA4A, TXN, TXNIP, UBC, UCP2, UNC119, USP53, VAMP5, VCAN, VIM, VMO1, VMP1, VNN1, VNN2, VSIG4, WARS1, WLS, WTAP, YME1L1, YPEL5, ZBTB20, ZFAND2A, ZFAND5, ZFP36, ZFP36L2, ZNF281, ZNF331
Column: 41467_2022_35297_MOESM16_ESM.xlsx-Supp_Fig_14b-Unnamed_0

Paper: PMC9741629 (part 1 of 2)
